Gene lists read by software from the paper's tables and supplementary files (Rummagene). Names were converted to human gene symbols, whatever the organism studied; row order is not kept.

Genes (13): GATA2, IDH2, EZH2, ASXL1, CBL, IDH1, KRAS, DNMT3A, JAK2, FLT3, KIT, HRAS, BRAF
Column: main.nxml--Gene
Caption: included in the AML panel as well as the regions covered are shown below (**Table 2**)  AML panel gene targetsNF1aNPM1NRASPHF6aPTENaPTPN11RUNX1aSETBP1SF3B1SRSF2TET2aTP53U2AF1WT1ZRSR21

Genes (9): WT1, U2AF1, SRSF2, SF3B1, TP53, NPM1, PTPN11, SETBP1, NRAS
Column: main.nxml--Gene_1
Caption: included in the AML panel as well as the regions covered are shown below (**Table 2**)  AML panel gene targetsNF1aNPM1NRASPHF6aPTENaPTPN11RUNX1aSETBP1SF3B1SRSF2TET2aTP53U2AF1WT1ZRSR21

Paper: PMC10031312
